Paper: PMC9468872
Gene lists read by software from the paper's tables and supplementary files (Rummagene). Names were converted to human gene symbols, whatever the organism studied; row order is not kept.

Column: fphar-13-961012.nxml--Gene
Caption: Network Analyzer function in the software to analyze the topology parameters of each target (**Table 2**)  Topological parameters of candidate targetsEDNRBUGT1A9NAT2VGFOPA1ASS1POLGACADMSDHDSMOGABRB2GJC2HTRA1MFFCYFIP2AMTDYNC1H1TUBA8SLC25A13SIK1SLC13A5AVENSERPINI1
Genes (27): AKT1, ALB, APP, BDNF, CASP3, CAT, CCND1, CTNNB1, CXCL8, CYCS, EGFR, FGF2, FOS, GFAP, IGF1, IL10, IL1B, IL6, INS, JUN, MTOR, PTEN, PTGS2, TLR4, TNF, TP53, VEGFA

Column: fphar-13-961012.nxml--Gene_1
Genes (27): ACE, CCL2, ERBB2, GJA1, GPT, HMOX1, HRAS, HSPB1, IFNG, IL4, KIT, KRAS, MAP2K1, MAPK1, MBP, NES, NTRK2, POMC, S100B, SLC2A1, SNCA, SOD1, SOD2, SYP, TAC1, TGFB1, TH

Column: fphar-13-961012.nxml--Gene_2
Genes (27): ABCB1, AHR, CALCA, CYP3A4, DNM1L, ERBB3, F2, FAS, GAD1, IRF3, LMNA, MFN2, MPO, MTHFR, NOS2, NPY, PAX6, PIK3CA, RET, SQSTM1, SST, TERT, TRPV1, TUBB3, TYMS, VIM, VIP

Column: fphar-13-961012.nxml--Gene_3
Genes (27): AIFM1, BCL2, CYP2A6, CYP2C19, CYP2D6, DPYD, FADD, FASN, GABRA1, GABRG2, GJB1, GRIN2A, GSN, MAF, MAG, NEFH, NOD2, OPTN, OTX2, PLP1, PON1, PPP3CA, TBK1, TSPO, TTR, TYMP, UGT1A1

Column: fphar-13-961012.nxml--Gene_4
Genes (23): ACADM, AMT, ASS1, AVEN, CYFIP2, DYNC1H1, EDNRB, GABRB2, GJC2, HTRA1, MFF, NAT2, OPA1, POLG, SDHD, SERPINI1, SIK1, SLC13A5, SLC25A13, SMO, TUBA8, UGT1A9, VGF
